Paper: PMC13333978
Gene lists read by software from the paper's tables and supplementary files (Rummagene). Names were converted to human gene symbols, whatever the organism studied; row order is not kept.

Column: 41597_2026_7318_MOESM1_ESM.xlsx-Shell_NonCG-Unnamed_3
Genes (2087): DUSP16, TUT7, AXIN2, FIGNL1, TAOK1, PRDM16, SYT1, SPRY2, FBXO28, MPPE1, TELO2, WNT5B, YARS1, RPGR, HSP90B1, CHMP3, CADPS, MSTN, REV3L, PKM, BAP1, FSHR, PPAT, EIF3B, MCMBP, ADA, PXN, GSK3B, CAMKK1, CTSC, RABGEF1, PDE6D, NBEAL1, DUSP7, DUSP3, SNX6, UBE2G1, RASA1, MAP4K5, PCM1, GFI1B, MTMR14, MYOC, DYRK2, PPP1R13B, COX4I2, DDX39B, TONSL, TPR, MED15, KMO, CPEB1, CCNF, MTMR2, RBPJ, SHFL, KDM3B, CHFR, RAD52, TAF7, PICK1, NTN1, IK, RGS9BP, POLB, ERO1B, PCMT1, MEIOB, FEZ2, MKS1, GINS1, FBXW7, NSMCE4A, SMARCC2, POPDC1, G2E3, ALKBH5, FZD1, ODF2, GCLC, MAPK6, HDLBP, P2RX4, CHST14, ACADM, BPNT2, PLD3, PUS1, NDC80, CACUL1, RACK1, RBCK1, CEPT1, CCN4, TAF10, SUPT7L, TPP2, RAB23, CNGA1, KAT2B, SCARB2, EXOSC3, FLT1, BSX, RNF157, FAT1, FBXL7, GEN1, PRDM13, MPHOSPH8, CEP70, OCRL, HSD11B1L, GPI, ALG10, ANAPC10, SELENOS, TWIST1, UBE2J2, DDR2, PPIL2, CLN3, PHF12, SH3PXD2B, PINX1, RNF122, CSNK2A1, HHAT, NCAPD2, BCL11A, CHRNA2, RIPOR3, TOP2B, ANXA6, NEDD4, FBXL12, MAP3K9, CERS5, LMX1B, EXOSC1, DYNC1H1, ARF1, CDK5, POU2F1, CEBPB, XPC, ALDH7A1, PIK3R4, SBDS, GRK5, TRIM44, BIRC7, MYO6, MAP3K15, RFC2, LRP8, RNF217, ATG5, POLD4, SEMA5A, BIRC6, TANC2, ACAA2, FGFR2, ADRA1B, PRDM12, PTF1A, TPTE2, PCBP3, RNGTT, PRDX6, SYT11, CCND2, EDAR, GSPT1, NOS1AP, TFG, HDC, RSPH1, ZNF503, RNF213, DNAJC13, GNB5, DYNC2I1, ATXN1, SPAG9, SMARCAL1, SMARCA5, FEV, C1GALT1, EEF1A1, SPHK2, DYNLL2, FANCD2, PDCD4, SOX6, PIK3CD, DDC, ERAP2, GRM1, STAT5A, GABRA5, NUAK1, ZFYVE26, PLCG1, PDIA3, BAK1, PIK3R3, CTTNBP2, ADRA1A, FOXL2, KANSL1, ACTG1, GIGYF2, SYCE2, A1CF, TBX20, ZFYVE27, CCNB1, ESYT2, TBX4, ORC6, PSMD10, CEP78, TERF2IP, ZSWIM7, HIRA, ELP2, FECH, RPS3, NRP1, PLCD4, DUSP22, SNAP25, FUBP1, PRIM2, STK3, SKOR2, INO80B, TET2, FBP1, MTF1, PTPN1, CHCHD3, PPCS, GOPC, ATF6B, AK2, HACL2, SPNS1, UGT1A3, HAUS1, AKIRIN2, ID2, TRNT1, CDC27, SF3B1, TTL, POLN, PCLO, HBP1, ORC1, NR2E1, ACADL, KHK, PDPR, RRAGA, MYO3A, FOXJ3, CEP57, NMNAT1, RAD9A, RPA2, RAD51, GPATCH4, USP36, RERG, RTF1, PLSCR2, MATN1, SLC6A12, TRAF3, JUN, ACTL6B, ASF1A, ISL1, HDAC5, SNX33, CHD7, CNOT10, TOP3A, SPART, USP15, ZNF277, VPS72, UHRF1, CARM1, CDC16, SDR16C5, TXN, DTX3L, ACTC1, YIPF6, KLF5, TBC1D23, USP20, NLE1, CNGA2, TADA2B, RAB11FIP1, POLM, BCAN, PHB2, ACE, BUB3, NRL, WDR24, POLR3B, NDRG3, NUP85, NLK, HOXB2, RAB3A, STX6, FBXW5, XPO5, SBF2, BABAM1, MTA1, SLFN11, GPATCH3, PTCH1, RBBP7, NFYA, ZSWIM2, EI24, DFFB, UBE2U, CANX, NR2E3, SLC18A2, TRPA1, PTPRK, NME6, NPHS1, NUP98, LATS1, IPO4, CDK1, NBN, RAB3GAP1, EIF2AK4, INO80C, MYD88, RAC1, BNIP3, LRP6, TXNRD3, MNAT1, CWC22, SART3, AKAP13, LMX1A, BSCL2, RNF145, SH3GLB1, WDR48, RNF41, OTUD5, APLP1, ASH1L, SUB1, LETM1, AGTPBP1, BRIP1, SIN3A, USH2A, HIF1A, MAP3K4, TRIM9, LLGL1, LHX9, PRKCD, FOXA2, ENPP6, ILK, SALL3, PPP2R5A, FOXL1, CLN8, STX16, SOCS2, OGT, CHAF1B, SOD1, MMACHC, PPP2CA, WBP2, TRIM71, FEN1, RNF2, SMAD5, GUCY1B1, IFT172, ORC4, NABP2, CPA2, SKP2, CHEK2, SRF, PRPF19, MLLT1, PNPLA7, SLC38A10, VPS54, ZC3H15, ZNF207, CAPN11, MYBL2, RNF4, RABGAP1, RORB, RP2, MSL2, AGXT2, WDR82, ECE1, PPP4R3A, FOXE1, USP6NL, NKX2-1, ETV1, NUP160, PIK3R1, RBX1, UTP15, B3GALT1, FOXB1, MBD3, EIF4A3, ACP1, FBXL13, RTP3, CDKN3, IST1, ARRDC3, CIAO3, HOXB7, EPB41L5, TDRD9, PSTK, RCC1, RNF115, SERPINF2, GINS3, HECTD1, TAF5L, DMRTA2, EED, UBE2D2, NUP107, DNAJA1, TRIP4, RET, SSRP1, PTPRG, SFI1, TFDP1, SUZ12, OPA1, HES1, WDR7, CYP26A1, SMARCB1, ZNF236, SLC4A10, CDK5R1, KIF14, FBXL14, SPRED2, CDK11B, CNGB1, RUVBL1, GAS1, MCM2, ALX4, CDC26, MXI1, PEDS1, KIF5B, WNT10A, NCAPH, ZC3H3, FLVCR2, ASL, NPLOC4, GMEB2, IFRD1, EIF2B2, RIMS2, PSMG2, PTPRB, SMO, STAG1, EIF2A, ARRB1, DCTN3, RHBDL3, ITGA8, GTF3A, HECTD2, MEX3B, MAP3K7, AJUBA, NTRK2, GRK3, SLC17A6, RHEB, ZNF511, TARDBP, CLIC4, HMCN1, TMEM14C, XRCC2, CHEK1, CENPC, MTPN, DHX33, PKMYT1, SUV39H2, RPRD1B, SUN1, ACOD1, CYRIB, NOTCH2, RHOU, LBX1, ORC3, SEPSECS, SKIC8, PTPRM, PTCD1, MAP1B, MTNR1B, MAEL, BLOC1S6, OTP, SEC23A, SLC2A1, TEF, ESRRG, KMT2C, MYCBP2, SLC4A8, PHF10, GOLGA4, RANBP9, THOP1, FZD5, BARHL1, BZW1, ST18, NAPA, LRP1, PRAF2, SYNCRIP, ST8SIA2, TCP1, DRAP1, MAP2K7, SYT9, THAP6, NKX6-2, ACTR8, GPM6B, BBS2, RAPGEF4, CYFIP1, SINHCAF, PAICS, WFDC1, SLC6A11, RPS6, XRCC6, FLCN, NPY2R, MEF2A, PAM, FIBCD1, BCCIP, TRAPPC2, MELK, NOP53, EIF6, AEBP2, NANOS1, RGS12, USP7, POLA2, POLE4, IFIH1, FBXO10, MIF, CPEB2, ALPL, DISP3, TNKS, HEMK2, HES4, PTP4A2, CEBPZ, RNF19A, BAHCC1, SLC35B4, DBH, CEP76, CUL5, PUF60, LIPA, RARB, PLAA, PTPRT, PCGF6, PHOX2B, PNKD, INSIG2, SLC43A3, SSU72, HMX3, BTG1, NOC2L, KMT5B, MAP3K2, DUSP14, WWC2, BRAF, MCTP1, WNT2B, HDAC11, SHOX, SAP30L, PIF1, EEF2, TOPBP1, RASGRF1, ITPR1, SOX14, SLC30A9, RRP1B, SETMAR, LIG1, IFT38, AFDN, SP5, TNIK, BTK, TSPAN5, DTL, PBLD, SFXN1, PDP1, HORMAD1, MAPRE1, ELL, CAPZB, KCNK9, RASL10B, PWP1, MSX1, AHCTF1, FGFRL1, METTL3, TRRAP, TRIP12, BANP, SGF29, PPAN, VPS25, GUCY2F, TCF20, PRDX5, ATXN7L3, PPIL4, MAP3K20, DNMBP, COX11, CEP135, KLF7, PPP1R9A, DVL3, SPDEF, CDK5RAP3, SSB, RAD51B, TJP1, SDCCAG8, HLF, NOL12, GLI3, HLTF, NOSTRIN, WDR19, SEC13, HSPA9, CDC6, SLC25A20, MCRS1, CHST11, KCP, SCAP, TAF9B, XRCC1, KANSL2, PAF1, RAB27A, PRDM8, MLLT10, POLR1D, DOCK6, GRIN2A, UBE3C, PRPSAP2, ACTB, RHOT1, ZNF76, WRN, CREB3L2, RNF26, PACRG, PCGF3, AKTIP, KSR2, DRD2, POLE, TADA2A, ORC5, HSPD1, CTDP1, ELOB, NDUFB5, TRPC7, PI16, MBTD1, MAX, MOS, POLQ, SNW1, STK11, UPF1, NCBP1, RFWD3, ACVR2B, PRKN, TSC1, CNOT11, SYT6, NCAPG, GAD1, PGP, ERCC4, ESR1, TEAD1, SMAD3, CCNY, PLCL1, TWF1, CPTP, ATP5F1E, SLC25A28, ENAH, PRKAA2, SLC39A1, BCAR3, PIBF1, FBXO32, PPP1R3B, LHPP, AURKA, CDC25B, MACROH2A1, ABCC1, PIP4K2B, ING5, ZDHHC17, BPI, ACSL1, GSX1, RNF144A, EXOSC10, BRSK2, GMCL1, PTH1R, GPAT4, PARP1, PHB1, CIB3, FLNA, PLPP3, HMBOX1, PDZD11, INTS13, ZNF703, AACS, SLC18A3, NFAT5, SMYD5, PMM2, ARF6, NEDD1, CDC34, SUFU, ELP1, PYGM, NCOR1, CGRRF1, IFT140, CNOT7, CREB3L3, PEX2, NFIX, MSH4, INTS7, ACTR6, TIPIN, MAPKAPK5, ADAM10, USP3, FBXL20, MED17, MASTL, SCARB1, MTIF2, GBA1, TUBG1, SWI5, GLIS2, FBH1, CXXC1, MYC, CABLES1, WNT7B, ATP6V0A1, BRD8, OFD1, SYN2, ARID4B, ENPEP, ECT2, IRAK4, ARID5B, YY1, BRCC3, ICA1, PPEF1, IQGAP1, ZPR1, ZNF622, MAST2, HACE1, FAM20C, ALAS1, NPEPPS, WNT16, SLC30A10, DHTKD1, WDR1, DNAJC1, CDKAL1, CHAT, TLL2, CNOT1, DNASE2, ASH2L, ZNF668, CDK6, PTPRN2, FOXP1, CREBL2, MAP2K1, AKAP1, DOCK1, RSBN1, SLC44A1, SLC6A5, RPS6KA3, MAP2K5, ZSCAN22, TIE1, STMN1, PHKG2, IDE, RPL4, THAP4, FRZB, TSC2, MAD2L2, LHFPL5, NME5, TIMELESS, LAMTOR2, CHRNA6, DMC1, KCNT2, ATG9A, PPP3R1, PTPN12, CCKAR, CREBBP, KMT2E, PDK1, UBQLN1, MAD2L1, HACD3, MAOA, DDX41, RC3H1, NTHL1, CHUK, NSUN6, PAPPA, RAB21, PLCB4, TIMM44, RAD17, DCLRE1C, JADE1, IRF8, DNAAF10, IRX5, TCF21, GABPA, HOXA4, AGPAT5, BAAT, ARIH1, STX5, FBXL16, RANBP3, BCHE, RUFY2, MFGE8, DRGX, EIF4G3, RPL35, SAP130, LIG4, TMED7, BBS7, GRIN2B, AQP1, STS, LIN7B, NAPEPLD, ROR1, DTX3, PDPK1, GATAD1, MIB1, CTDSPL, PARG, SSH1, EXOSC4, ETV6, APTX, EIF2AK3, CDT1, EP400, PAX9, FBXW4, CHMP1A, TP53BP1, DNM1, PDE2A, MOV10L1, ALDH3B1, POC1A, BMI1, BAX, PBX2, DHX9, TAF6, MTHFD1, BMP10, HP1BP3, TBK1, SULT1B1, COMMD5, CREM, STIM1, PUM2, BAZ1B, LAMTOR1, FMN2, AGPAT1, RFX4, WDR77, ZIC1, MTF2, RECQL4, ZGPAT, ZZZ3, WDR5, SLC1A3, ABCC9, MYO3B, SOCS5, TIMP2, HCFC1, DNTTIP1, BLTP1, SMARCA2, PRDM10, OLIG2, FRMD6, ACTR5, VKORC1L1, WNT6, SHC2, PGLYRP1, BMP7, MITF, SLC32A1, FBXL5, USF2, IFT57, URI1, RPGRIP1L, GPX1, BHLHE22, KATNB1, AMT, SOS2, PPP5C, BAMBI, CPSF6, P3H2, DNM1L, GPX6, BUB1, SSNA1, RRP8, MOXD1, GSTO1, NAE1, UPB1, THG1L, SMC4, ECD, PSEN2, UBE2L3, ANAPC2, ESCO1, TYW5, E2F7, INSM1, QRFPR, LIMK1, MAPK7, RPL6, TFAP4, YEATS4, YAP1, UBA1, HAND2, MMP16, LONP2, SLC1A6, SDS, INPP5B, HCN2, GPAM, IFT54, VPS18, DMRT1, SH2B2, DAGLB, ASS1, ZMIZ1, LRRFIP2, RAB5C, CAPN9, VRK1, LPP, BTBD9, NODAL, SLC6A2, TAPT1, SRSF4, ASB12, PLOD1, CUL4B, TUB, VPS33B, RNF14, PPP1CB, MAPKBP1, TLN1, HEXB, KAT7, TGIF2, EIF2B3, CARS1, TOMM40, CDC42, MMP21, DNAJC2, MGLL, C1QTNF12, RNF181, RPH3AL, BABAM2, DICER1, AIP, TEX11, PAXBP1, SCFD1, CNTRL, CARMIL1, EPN2, IMPACT, POLH, GCKR, ADCY2, KLF11, HOXC11, CELSR2, UBE2E3, DUSP11, HSPA4, REEP2, SRI, FOXF1, WNT4, MTR, NIPA2, MAPK14, STK24, HIF1AN, PHF21A, SLC31A2, TERB1, RAD51D, FBN1, USH1C, LSM14B, TAB1, NPR3, ALAD, PARD3, DPP4, PALD1, WNT9A, HPSE, HELT, IKBKE, VANGL1, PPP2R3A, SPR, CDC7, WDR83, TAF1, RYK, CHD2, SLC7A6OS, CDA, CHRNA7, TAB2, SIRT1, PAK2, MAK, EXOC3, SIDT1, SLC6A4, BIRC3, PDX1, PTPN21, TAF6L, ACSL4, FUNDC1, SUPT20H, BBS1, MTMR3, MED24, MELTF, PRDM14, RAB19, NSMCE2, HNF4A, TBPL1, CLOCK, THOC5, BECN1, SDCBP, ING1, OS9, HAGH, PRKAG2, INPP5K, ABCC4, SMC5, UBE2H, SLC5A7, SP4, KALRN, XIAP, TH, ATG7, KCNC2, TSNAX, CEP41, SIK3, RNF13, CASP2, AP5Z1, SYNJ1, MAU2, SLC35D2, CCNG1, PTGER4, ZGLP1, PAK1, CHML, TIPRL, PREB, BTRC, SPTBN1, KLF12, ABCE1, PKDCC, BMAL1, NF1, TSG101, PPM1B, MSH6, TBP, EXD2, CNIH1, ZNF341, RB1CC1, GLRX2, MIS18A, CTH, TRIB2, PPARA, SHC1, TRPC6, DUSP12, PACSIN2, EXOC2, NSUN2, BACC1, WDPCP, UBE2G2, NSMCE1, MLF1, ARMCX1, SUMO2, NFKB1, UBR5, KCNT1, NEK2, AADAC, GMNN, DAXX, RPS6KA5, KPNA3, CDK2, SREBF1, HDAC3, PPIB, OGFRL1, RGN, PTPRC, HLX, MLH1, MLX, ATRX, PTEN, RBL1, CUL1, ENY2, ZIC4, UNCX, DYNC1I2, AMFR, CASP9, ELP4, DDAH1, ZC3H12C, NUFIP1, DDT, TNFRSF11B, SYTL5, PGLYRP3, PTPDC1, DCUN1D3, XPOT, CSRNP3, PHLPP2, PLK2, BLZF1, AASDH, MBL2, UBE4B, ALKBH1, PINK1, FOXN4, HRH1, MKX, AHR, PIK3C3, UBLCP1, ROCK2, NOX3, GLG1, NIPBL, STAT5B, CHID1, MET, SLC8A2, CHMP4B, PRCC, BCAS3, TRNAU1AP, RNF34, NFYB, TRIM56, KDM4B, BRPF1, DMRT2, RAB7A, BMP2, CBX7, EXOSC5, G3BP2, CBLB, PLXNA3, SLC45A3, RAD1, RASGRP3, ADARB1, BLMH, EHMT2, ASCL1, RUNX1, LOXL3, RUVBL2, DNAJC5, MRE11, SYT17, STUB1, JAZF1, UGT1A9, CEBPG, C6orf15, L3MBTL1, FBXO4, EEFSEC, BDH2, SMC3, CDC25A, SP9, HLCS, SSTR4, MYO5A, UBR3, DUSP19, NAAA, FBXL4, ST7, LEO1, SKP1, CPAP, HPCAL1, TGFBR1, ATL2, NCOA2, MIA3, TOX3, CBFB, OGA, CEP43, ATP6AP2, CAV1, A2ML1, CDK14, MTMR8, TBX15, MFN2, SMC6, TTK, TBR1, EME1, ZW10, KDM5A, ADAM17, PLA2G4A, ANPEP, TAF2, SRSF3, BMPR2, DERL1, UNC119B, PHGDH, HNRNPUL1, ARL2, CIAPIN1, GCLM, PTK2, POLE3, BMPR1B, MCM9, INTS3, SLC28A1, BFAR, ISX, ZFAND5, AP2A2, KIF4A, CDK12, USP34, PPP4C, USP1, RPIA, RDX, DNMT3A, CAMK2D, KCNH8, FCN1, ATF4, KDM8, PTTG1IP, KAT5, DCLRE1A, NEO1, EPC1, RGMA, PLS3, CHDH, UXS1, TAF9, SULT1A1, CCNA2, SNAPIN, EIF4G2, SLC28A3, XDH, PPM1E, NR0B1, RAB3GAP2, CNOT4, GSR, SETD3, ATP7A, CDC23, ACADVL, CC2D1A, CRLF3, SCAMP1, COL6A6, UBE2J1, RNF139, TAL1, CSNK1D, CHRAC1, RIOK3, ACTR1A, ALDH5A1, ARMC6, ABAT, PAH, UFD1, ATF3, CLTC, POLR3C, CYP8B1, PIK3CA, CUEDC2, EPHB1, SLC7A1, PTPRA, NR2C2, ANKRD12, SMC2, LONP1, RCOR3, GLIS3, TADA1, GMFG, CYBA, CASZ1, BARX1, SMARCD1, LONRF1, BRAP, UNK, ADAR, MRGBP, SULT1C2, ITSN1, TP53RK, PQBP1, DDB2, BIN1, CKAP5, EXOC6B, MORF4L1, DUSP23, SLC9A3, ERCC2, ARL6IP1, LIN9, SRSF2, ANKZF1, RAB34, VHL, UBE2D4, NOL6, RAD54B, EBAG9, MYRF, FAM151B, DEAF1, PRICKLE2, RPS6KB1, POLG, SLC44A2, MIGA2, STRAP, RAB4B, NCEH1, HMG20A, KLF9, SOX11, ADH5, SYT15, E2F3, ARL8A, DTX4, NLGN4X, DCLRE1B, BAZ1A, HEY1, SLC11A2, RAB15, ANAPC7, EXOSC9, TMOD1, GLDC, MSH2, SMN1, AGXT, RPS19, CHRM1, HIPK2, MED12L, XRCC3, FST, AOPEP, CDKL5, AIMP1, CSNK2B, RAD18, POLR2A, TKFC, GRB2, TMEM129, YRDC, ASCL5, NFXL1, TENT2, CD2AP, CEP164, APOD, THSD4, TIMM50, GSC, ANAPC1, EXOC4, RPA3, EXTL3, MTOR, P4HB, RAB11B, ETS1, PKNOX2, RSAD2, PARP2, CRAMP1, CSGALNACT2, GRIN1, MTCH2, EHF, MCM7, ARG1, KDM2B, FAIM2, EPAS1, APBA2, CERS4, HDAC6, UBE2T, NCAPD3, VPS4A, SPAST, AHI1, TMPRSS3, NAT10, SNAI2, GRIA4, MED22, ANP32A, NAA25, NFE2L2, NQO1, LIG3, MTNR1A, CSK, FMR1, COASY, NCSTN, AIFM1, DUSP4, TMEM231, TTN, RNF20, ETNK1, ELMO1, ZNF830, CUL4A, SRD5A1, SULF1, ALKBH8, HSF1, DHRS3, NHLH1, WDR35, RCHY1, FANCM, EMX2, CARF, NFIL3, NLGN4Y, TRMT10A, HMBS, SIGMAR1, PLK1, UCHL5, FBXO22, ERCC3, LHX1, LPCAT1, POLR3F, YEATS2, POLL, DCTN1, CHSY1, DHFR, ANGPTL7, RPAP2, TRPM2, FBXO21, MRPL12, CTDSPL2, DUSP10, CHAF1A, ARHGEF26, PTPN9, POR, CNOT9, ARPC2, EZH2, SKIC3, SIRT6, ABCB1, PRMT5, RECQL, CLCN3, SYTL2, EAF1, POLD3, HOXB3, PRDM4, NOS1, PPM1K, DMTF1, BBS4, STN1, CAT, RGS11, LIPM, TFIP11, PLPP1, RTN4IP1, TBX1, GINS4, TOE1, ADGRV1, STX17, PIN1, FKBP6, OSGIN2, LYAR, UBE2N, DONSON, ATOH8, MMEL1, RNF111, GADD45A, CTSZ, PTPN23, FARS2, CDC45, SIRT7, ENTPD5, FBLN5, SLX1A, NF2, TRERF1, SYT12, HINFP, ACIN1, KDM1A, RAD50, CIB1, PPM1D, TIGAR, MEN1, WWP1, NGLY1, MKRN1, PAPSS1, FSTL5, ENSA, PRTN3, PRMT1, SLC2A8, HOMER2, DAPP1, STARD13, FCN3, VSX2, BUB1B, RAD54L, AQP4, C2CD5, PPARG, ITGB3, DPF3, PDS5B, HHEX, SYNPO2L, RB1, DNPH1, MCOLN3, POLD2, SCRT1, PCNA, FER, CEP290, ERG, NDFIP1, RRS1, STRN3, EIF3M, SLC6A9, SUPT3H, HAUS6, RBMX, NSF, DDX11, FUZ, SLC6A13, MLXIPL, STING1, ACP4, HDAC2, FOXN3, SFR1, SH3BP5, APEX1, INO80, POLA1, FOXK2, ATG13, PPIL3, ATP6V1A, WASF3, PASK, FERMT2, TPH1, DARS2, MAGI2, GIMAP7, PARK7, RNF8, APBB2, LCA5, DST, DNA2, UBE2Q1, TMF1, BLM, PAX3, PSMD14, BTBD6, ELF3, ZNHIT1, LIN54, CDC73, TCF4, MCM4, FEM1C, RPA1, SYN3, SIX6, SLC40A1, BARD1, GBX2, DRAM2, THBS4, PCSK2, ACVR1, STXBP1, PHC2, SPON2, ZRANB3, PKN2, LRSAM1, KAT6B, STX12, KARS1, SRRM2, MLYCD, KRIT1, ZNFX1, TRMT9B, SMAD6, MAP2K6, APC, WAPL, GRM7, MFAP4, NAV2, DGKZ, SUPT6H, RECQL5, TLK2, SYK, GSTP1, PHF8, DYM, MIB2, ERCC8, ELF4, MCM8, E2F5, SESN1, BCAT1, ACP5, BAIAP3, EIF4E, SKI, NAPG, BAHD1, MAPK3, ERC2, PPP6C, LITAF, SMARCE1, SOD3, GATA4, TRIP13, FOXN2, LHX3, LGR5, RNF216, DDB1, MARK2, DSCC1, CLK2, CERS2, HSPA8, CACTIN, TXNRD2, SMC1A, PTPN4, RAB11A, MEIS2, AARS1, RPF2, RPRD2, PURA, CCM2, BOLA3, KLHDC3, FAM107B, ANKIB1, EXOSC2, DLD, PPP2R1A, PLEKHA1, SMURF2, LOXHD1, HOXA1, TBC1D25, CPE, SGPL1, SLC25A32, SHPRH, TYMS, MAD1L1, LCT, GPLD1, PDCD6IP, ATR, USP47, PPM1L, HTR6, ARID3A, ANAPC5, SHMT2, SLC1A1, IQCB1, RANBP1, CTCF, ONECUT2, ANAPC4, DMAP1, PDCD10, FBXW10, PPTC7, VPS45, SATB2, HERC4, TFAP2E, RAD51C, B9D1, EGFR, ZNRF3, RAPGEF6, CUX1, RPL27, NPHP3, INPPL1, COL12A1, CTR9, OXSR1, PPT1, HAT1, STAM, NDUFS3, CUBN, RERE, MNX1, FCN2, GPD1, NUP88, ATM, CYLD, ADPRS, CNOT3, CRK, PPM1H, RSPO2, EXOC7, SLC39A7, PRKDC, NEUROG1, SYT7, HOXA5, DERL2, UBE3A, RAB43, MYSM1, EGLN1, GDF10, LCMT1, WFS1, GPX3, TWNK, HYOU1, ORC2, RARS1, STK16, ADRA2A, MAFK, NEK11, RPS14, CTU1, RASA3, TRIP10, ZMYM3, RFX6, RAD21, SMCHD1, FANCI, FBXL8, NFX1, PROP1, PRRX2, SHMT1, MINPP1, HGS, VCP, MAP2K4, BCL3, KAT8, PRDM1, BRD7, PSMA3, NCK2, TSPAN33, ALDH9A1, RHO, EXOC8, NSD2, MBIP, ADAMTS20, NOC3L, FDPS, PPME1, FGD4, HSD17B12, MEAF6, PLEC, TBL2, CNOT2, SMARCAD1, DOC2B, KIF22, PHKA2, RNF31, HELLS, MAP3K1, ASAH2B, RAB33B, BIRC5, NUP62, DLL1, CIT, HUS1, DISP1, SCMH1, SPO11, NPR1, ARFGEF1, NDUFAF3, UNC5C, SIAH1, FBXW9, EXOC5, BRD4, IGF2BP2, SYCP3, MAEA, IGHMBP2, ERCC1, GINS2, PAQR3, TM9SF4, CA1, KDM1B, PRDM9, SH3GL3, SEC14L1, MSI2, UBE2C, DPEP1, ARHGEF7, DPYS, PGAM5, CTTN, CLINT1, TOR1B, MME, RNF146, ACO1, XPR1, CDC5L, CUL2, TCHP, DMD, FBXO11, MEOX2, TOP1, TOMM70
